Paper: PMC8854293
Source: Rummagene, which extracts columns of genes from supplementary tables. Genes are given as human symbols even where the study used another organism, and not in the table's order.

Column: Table4.CSV--TF
Caption: Click here for additional data file
Genes (173): AFF4, AHR, ARID3A, ATF1, ATF2, ATF3, ATF4, BACH1, BARX1, BATF, BCL6, BDP1, BHLHE40, BMAL1, BPTF, BRCA1, CBFB, CDX2, CEBPA, CEBPB, CEBPD, CEBPZ, CHD1, CREB1, CREBBP, CTCFL, E2F1, E2F3, E2F4, E2F7, E2F8, EBF1, EGR1, ELF1, ELF3, ELK1, ELK4, EP300, EP400, ERG, ESRRA, ETS1, ETV1, ETV5, EZH2, FLI1, FOSL1, FOSL2, FOXA2, FOXK1, FOXM1, FOXP2, GABPA, GATA1, GATA3, GATA4, GATA6, GLI2, GMEB2, GRHL2, HAND2, HES1, HIF1A, HNF1B, HNF4A, HOXA4, HOXA6, HOXB13, HSF1, IRF1, IRF2, IRF4, JUN, JUND, KDM5C, KDM6A, KLF1, KLF3, KLF4, KLF5, KLF6, KMT2A, KMT2C, KMT2D, LYL1, MAFK, MAX, MAZ, MBD3, MEF2A, MITF, MNT, MXI1, MYB, MYC, MYCN, MYOD1, NCOR1, NFE2, NFE2L2, NFKB1, NFKB2, NFYA, NFYB, NFYC, NR1H2, NR1H3, NR2C2, NR5A2, NRF1, PAX5, PBX3, PITX3, PML, POU2F2, POU3F2, PPARG, PRDM14, PROX1, RARA, RB1, RBPJ, RCOR1, RELA, REST, RFX5, RUNX1, RUNX1T1, SETDB1, SMC3, SNAPC4, SOX9, SP1, SP2, SREBF1, SRF, STAT1, STAT2, STAT3, TAF1, TAL1, TBP, TCF12, TCF4, TCF7L2, TEAD1, TFAP2A, TFAP2C, TFAP4, THAP11, TP53, TP63, TP73, TRIM28, UBTF, USF1, USF2, VDR, YY1, ZBTB10, ZBTB16, ZBTB17, ZBTB33, ZBTB7A, ZEB1, ZFP42, ZKSCAN1, ZNF143, ZNF263, ZNF280D, ZNF76, ZNF83, ZNF84

Column: Table6.XLSX-TF_7734_ChIP-seq_datasets-TF
Caption: Click here for additional data file
Genes (945): ADNP, ADNP2, AEBP2, AFF1, AFF4, AHCTF1, AHR, AHRR, ALX4, APC, AR, ARID1A, ARID1B, ARID2, ARID3A, ARID3B, ARID5B, ARNT, ARNT2, ASCL1, ASCL2, ASH1L, ASH2L, ATF1, ATF2, ATF3, ATF4, ATF5, ATF6, ATF7, ATOH1, ATRX, BACH1, BACH2, BARHL1, BARX1, BARX2, BATF, BATF3, BBX, BCL11A, BCL11B, BCL3, BCL6, BCLAF1, BDP1, BHLHE40, BHLHE41, BMAL1, BPTF, BRCA1, BRD9, CAMTA2, CASZ1, CBFB, CBX2, CDC5L, CDX1, CDX2, CEBPA, CEBPB, CEBPD, CEBPE, CEBPG, CEBPZ, CENPT, CHAMP1, CHD1, CHD2, CHD4, CIC, CLOCK, CREB1, CREB3, CREB3L1, CREB3L2, CREB3L4, CREBBP, CREBL2, CREM, CTCF, CTCFL, CUX1, DBP, DDIT3, DEAF1, DEK, DIDO1, DLX1, DLX2, DLX4, DLX6, DMRT1, DMRT2, DNMT1, DNMT3A, DNMT3B, DPF1, DPF2, DR1, DRAP1, DUX4, E2F1, E2F2, E2F3, E2F4, E2F5, E2F6, E2F7, E2F8, EBF1, EBF3, EGR1, EGR2, EHF, ELF1, ELF2, ELF3, ELF4, ELF5, ELK1, ELK3, ELK4, EMX1, EOMES, EP300, EP400, EPAS1, ERF, ERG, ESR1, ESR2, ESRRA, ETS1, ETS2, ETV1, ETV4, ETV5, ETV6, ETV7, EVX1, EZH2, FEV, FEZF1, FLI1, FOS, FOSL1, FOSL2, FOXA1, FOXA2, FOXC1, FOXD2, FOXD3, FOXF1, FOXF2, FOXG1, FOXH1, FOXJ2, FOXK1, FOXK2, FOXM1, FOXN3, FOXO1, FOXO3, FOXO4, FOXP1, FOXP2, FOXP3, FOXQ1, FOXR2, FUS, GABPA, GATA1, GATA2, GATA3, GATA4, GATA6, GATAD1, GATAD2B, GFI1B, GLI1, GLI2, GLI3, GLI4, GLIS1, GLIS2, GLIS3, GMEB1, GMEB2, GRHL1, GRHL2, GRHL3, GTF2E2, GTF2F1, GTF3C2, GZF1, HAND1, HAND2, HBP1, HDGF, HES1, HES4, HES5, HES7, HESX1, HEY1, HEYL, HHEX, HIC1, HIC2, HIF1A, HINFP, HIVEP1, HIVEP3, HLF, HLTF, HMBOX1, HMG20A, HMGA1, HNF1A, HNF1B, HNF4A, HNF4G, HNRNPL, HNRNPLL, HOXA1, HOXA10, HOXA11, HOXA13, HOXA2, HOXA4, HOXA5, HOXA6, HOXA7, HOXA9, HOXB1, HOXB13, HOXB2, HOXB4, HOXB5, HOXB6, HOXB7, HOXB8, HOXC11, HOXC13, HOXC5, HOXC6, HOXC8, HOXC9, HOXD1, HOXD11, HOXD13, HOXD4, HOXD9, HSF1, HSF2, HSF4, ID4, IKZF1, IKZF2, IKZF5, ILF3, INSM2, IRF1, IRF2, IRF3, IRF4, IRF8, IRF9, IRX2, IRX3, IRX5, ISL1, ISL2, JARID2, JAZF1, JDP2, JUN, JUNB, JUND, KAT7, KAT8, KCMF1, KDM5A, KDM5B, KDM5C, KDM6A, KLF1, KLF10, KLF11, KLF13, KLF15, KLF16, KLF17, KLF3, KLF4, KLF5, KLF6, KLF7, KLF8, KLF9, KMT2A, KMT2B, KMT2C, KMT2D, L3MBTL2, L3MBTL3, LCOR, LEF1, LHX2, LHX3, LHX4, LHX5, LHX6, LMX1B, LYL1, MAF, MAFB, MAFF, MAFG, MAFK, MAX, MAZ, MBD1, MBD2, MBD3, MBD3L2, MBD4, MCM2, MCM3, MCM5, MCM7, MECOM, MECP2, MEF2A, MEF2B, MEF2C, MEF2D, MEIS1, MEIS2, MEIS3, MEOX2, MIER1, MITF, MIXL1, MLLT1, MLLT3, MNT, MSC, MSX1, MSX2, MTA2, MTA3, MTF1, MXD1, MXD3, MXI1, MYB, MYBL1, MYBL2, MYC, MYCN, MYF5, MYF6, MYNN, MYOD1, MYOG, MZF1, NANOG, NBN, NCOA1, NCOA2, NCOA3, NCOA4, NCOR1, NCOR2, NEUROD1, NEUROD2, NEUROG3, NFAT5, NFATC1, NFATC4, NFE2, NFE2L1, NFE2L2, NFE2L3, NFIA, NFIB, NFIC, NFIL3, NFKB1, NFKB2, NFKBIA, NFRKB, NFYA, NFYB, NFYC, NHLH1, NKRF, NKX2-1, NKX2-2, NKX2-3, NKX2-5, NKX2-8, NKX3-1, NKX6-1, NONO, NR0B1, NR0B2, NR1D1, NR1H2, NR1H3, NR1I2, NR2C2, NR2E3, NR2F1, NR2F2, NR2F6, NR3C1, NR3C2, NR4A1, NR4A2, NR5A2, NRF1, NSD2, OTX1, OTX2, OVOL2, OVOL3, PARP1, PATZ1, PAX2, PAX3, PAX5, PAX6, PAX7, PAX8, PBX1, PBX2, PBX3, PBX4, PCGF6, PDX1, PGR, PHF20, PHOX2B, PITX1, PITX3, PKNOX1, PLAG1, PLRG1, PML, POLR2A, POLR2B, POLR2H, POLR3A, POU2F1, POU2F2, POU3F2, POU5F1, PPARA, PPARD, PPARG, PPARGC1A, PRDM1, PRDM10, PRDM12, PRDM14, PRDM2, PRDM4, PRDM9, PROX1, PRPF4, RAD51, RARA, RARG, RAX2, RB1, RBAK, RBPJ, RCOR1, REL, RELA, RELB, REPIN1, REST, RFX1, RFX2, RFX5, RFX7, RFXANK, RLF, RORA, RUNX1, RUNX1T1, RUNX2, RUNX3, RXRA, RXRG, SALL4, SAP30, SATB1, SCRT1, SCRT2, SETBP1, SETDB1, SF1, SFPQ, SIX4, SIX5, SKI, SMAD1, SMAD2, SMAD3, SMAD4, SMAD5, SMARCA1, SMARCA2, SMARCA4, SMARCA5, SMARCB1, SMARCC1, SMARCC2, SMARCE1, SMC3, SNAI1, SNAI2, SNAPC4, SNRNP70, SOX10, SOX11, SOX13, SOX15, SOX17, SOX2, SOX3, SOX4, SOX9, SP1, SP140, SP2, SP3, SP4, SPDEF, SPI1, SPIB, SREBF1, SREBF2, SRF, SRSF3, SSRP1, STAT1, STAT2, STAT3, STAT4, STAT5A, STAT5B, STAT6, TAF1, TAF15, TAL1, TBP, TBX21, TBX3, TBXT, TCF12, TCF3, TCF4, TCF7, TCF7L1, TCF7L2, TCFL5, TEAD1, TEAD2, TEAD4, TERF1, TERF2, TET1, TET2, TET3, TFAM, TFAP2A, TFAP2C, TFAP4, TFCP2, TFDP1, TFDP2, TFE3, TFEB, TGIF1, TGIF2, THAP1, THAP11, THAP4, TLX1, TOE1, TOX4, TP53, TP63, TP73, TRIM28, TRPS1, TSC22D4, TSHZ1, TTF1, TTF2, TWIST1, U2AF1, UBP1, UBTF, USF1, USF2, VDR, VEZF1, WDHD1, WIZ, WRNIP1, WT1, XBP1, XRCC4, YBX1, YBX3, YY1, YY2, ZBED1, ZBED4, ZBTB1, ZBTB10, ZBTB11, ZBTB16, ZBTB17, ZBTB2, ZBTB33, ZBTB39, ZBTB4, ZBTB40, ZBTB48, ZBTB49, ZBTB7A, ZBTB7B, ZBTB8A, ZC3H11A, ZC3H8, ZEB1, ZEB2, ZFAT, ZFHX3, ZFHX4, ZFP1, ZFP14, ZFP2, ZFP3, ZFP37, ZFP41, ZFP42, ZFP57, ZFP64, ZFP69B, ZFP90, ZFX, ZIC2, ZIK1, ZIM2, ZIM3, ZKSCAN1, ZKSCAN2, ZKSCAN3, ZKSCAN5, ZKSCAN8, ZMYM3, ZNF10, ZNF100, ZNF101, ZNF114, ZNF121, ZNF124, ZNF132, ZNF133, ZNF135, ZNF136, ZNF138, ZNF140, ZNF141, ZNF143, ZNF146, ZNF154, ZNF157, ZNF16, ZNF165, ZNF169, ZNF17, ZNF175, ZNF18, ZNF180, ZNF181, ZNF182, ZNF184, ZNF189, ZNF19, ZNF197, ZNF2, ZNF202, ZNF205, ZNF207, ZNF211, ZNF212, ZNF214, ZNF217, ZNF222, ZNF223, ZNF224, ZNF225, ZNF235, ZNF236, ZNF239, ZNF24, ZNF248, ZNF25, ZNF250, ZNF254, ZNF257, ZNF26, ZNF263, ZNF264, ZNF266, ZNF267, ZNF273, ZNF274, ZNF28, ZNF280D, ZNF281, ZNF282, ZNF283, ZNF284, ZNF285, ZNF287, ZNF292, ZNF3, ZNF30, ZNF300, ZNF302, ZNF304, ZNF311, ZNF317, ZNF318, ZNF320, ZNF324, ZNF324B, ZNF331, ZNF333, ZNF334, ZNF335, ZNF337, ZNF33A, ZNF33B, ZNF341, ZNF343, ZNF346, ZNF354A, ZNF354B, ZNF354C, ZNF362, ZNF366, ZNF382, ZNF383, ZNF384, ZNF391, ZNF394, ZNF395, ZNF398, ZNF407, ZNF410, ZNF414, ZNF417, ZNF418, ZNF419, ZNF423, ZNF425, ZNF429, ZNF430, ZNF431, ZNF432, ZNF433, ZNF438, ZNF439, ZNF44, ZNF440, ZNF441, ZNF442, ZNF445, ZNF45, ZNF454, ZNF460, ZNF468, ZNF479, ZNF48, ZNF480, ZNF483, ZNF484, ZNF485, ZNF488, ZNF492, ZNF496, ZNF501, ZNF506, ZNF512, ZNF516, ZNF518A, ZNF519, ZNF525, ZNF527, ZNF528, ZNF529, ZNF530, ZNF532, ZNF534, ZNF540, ZNF543, ZNF547, ZNF548, ZNF549, ZNF550, ZNF552, ZNF555, ZNF557, ZNF558, ZNF561, ZNF562, ZNF564, ZNF565, ZNF566, ZNF567, ZNF57, ZNF570, ZNF571, ZNF573, ZNF580, ZNF581, ZNF582, ZNF584, ZNF585A, ZNF585B, ZNF587, ZNF589, ZNF592, ZNF597, ZNF600, ZNF605, ZNF610, ZNF611, ZNF613, ZNF614, ZNF615, ZNF616, ZNF618, ZNF619, ZNF620, ZNF623, ZNF626, ZNF627, ZNF639, ZNF641, ZNF644, ZNF649, ZNF654, ZNF662, ZNF664, ZNF667, ZNF669, ZNF671, ZNF674, ZNF675, ZNF680, ZNF681, ZNF682, ZNF684, ZNF687, ZNF69, ZNF692, ZNF695, ZNF697, ZNF7, ZNF701, ZNF705G, ZNF707, ZNF708, ZNF71, ZNF711, ZNF714, ZNF716, ZNF730, ZNF736, ZNF737, ZNF74, ZNF740, ZNF749, ZNF750, ZNF75A, ZNF75D, ZNF76, ZNF764, ZNF765, ZNF766, ZNF776, ZNF777, ZNF778, ZNF780A, ZNF782, ZNF783, ZNF785, ZNF786, ZNF789, ZNF790, ZNF791, ZNF792, ZNF793, ZNF799, ZNF8, ZNF800, ZNF805, ZNF808, ZNF81, ZNF823, ZNF83, ZNF837, ZNF84, ZNF846, ZNF85, ZNF860, ZNF875, ZNF879, ZNF880, ZNF891, ZNF90, ZNF93, ZSCAN16, ZSCAN2, ZSCAN20, ZSCAN23, ZSCAN29, ZSCAN5A, ZSCAN5B, ZXDB, ZXDC, ZZZ3
